Paper: PMC11850761 (part 3 of 7)
Source: Rummagene, which extracts columns of genes from supplementary tables. Genes are given as human symbols even where the study used another organism, and not in the table's order.

Column: CTM2-15-e70177-s011.xlsx-Venn_diagram-Down-Unnamed_10
Genes (42): ACVRL1, AKAP12, AXL, CCDC102B, CDH5, CEBPD, CLEC1A, CSF2RB, DAB2, DKK2, DOCK8, ESAM, ETS1, FAM20A, FERMT2, FGD5, FGFR4, FZD4, GIMAP4, GLDN, HPCAL1, HSPA12B, HYAL1, KLF6, LATS2, MOB3B, MYRF, NFKBIZ, NPR1, OLFML3, PDLIM2, PDZD2, PKNOX2, PLA1A, SASH1, SH2D3C, SH3BP5, TGFBR3, TIE1, TSPAN12, TSPAN4, VIM

Column: CTM2-15-e70177-s011.xlsx-Venn_diagram-Down-Unnamed_11
Genes (43): ACSL5, AKAP13, ANKS1A, CAPN3, CD55, CELF2, CLIC2, COL4A4, CPM, CYSLTR1, EFCAB14, FNIP2, GGA2, GIMAP2, HNMT, IL1R1, LAT2, LCP1, LIMD1, LURAP1L, MAOA, MR1, MYO5C, NINJ2, OCLN, PARD3B, PARVA, PDCD6IP, PRDM16, PTPRE, RAB27A, RASSF3, RFTN1, ROS1, SELENBP1, SLC22A3, SLC40A1, SPATA13, ST3GAL5, TJP1, TLR4, TMEM243, TREM1

Column: CTM2-15-e70177-s011.xlsx-Venn_diagram-Down-Unnamed_12
Genes (46): AHNAK, ARHGEF26, CASP1, CCBE1, CLEC7A, CRIM1, CYS1, EDN1, EML1, FCN1, FEZ1, FGF2, FLI1, GSN, HEG1, HSD11B1, IL1B, ITPR1, JUNB, KCNJ15, KLF4, LBH, LDLR, LMCD1, MYL9, NCKAP5, NHSL1, NPR3, OASL, OLFML1, OTUD1, PALMD, PDLIM3, PDPN, PRICKLE1, PRKCH, RBP4, RHOA, SAMD5, SEMA5A, SGCG, SGK1, SRPX, THBD, TRHDE, ZFP36

Column: CTM2-15-e70177-s011.xlsx-Venn_diagram-Down-Unnamed_13
Genes (168): ABCA8, ABI3BP, ACSS3, ADAMTSL3, ADGRD1, ADGRG6, ADIRF, ADRB2, AGER, AGTR1, ANGPTL1, ANKRD29, ANOS1, ANXA3, ARGLU1, BMP2, BMPR2, BTG2, BTNL9, C14orf132, C1QTNF7, C5AR1, C7, CAB39L, CACNA2D2, CADM1, CALCRL, CAT, CAV1, CAV2, CCDC50, CCDC85A, CD36, CD52, CD69, CD83, CFD, CFL2, CGNL1, CNRIP1, COX7A1, CPA3, CPED1, CRTAC1, CSRNP1, CYP4B1, CYYR1, DCN, DKK3, DOCK11, DPT, ECM2, EDNRB, EIF1, EMCN, EMP2, ENPP2, EOGT, FAM162B, FAT3, FAT4, FBP1, FGF7, FGR, FIBIN, FILIP1, FILIP1L, FOS, FOXP1, FRMD3, FXYD6, GADD45B, GATA6, GDF10, GIMAP1, GIMAP8, GNG11, GPM6A, GRIA1, HHIP, HLF, HPGD, HPGDS, ID4, IFT57, IL18R1, IL7R, INMT, KCNAB1, KCNT2, KLF9, LAMP3, LEPR, LIFR, LIMCH1, LMO2, LMO7, LRCH2, LRRC36, LRRFIP1, LRRK2, LTBP2, MAMDC2, MARCO, MCEMP1, MRC1, MSRB3, MT1M, MTURN, MYZAP, NDNF, NEBL, NEDD4L, NEXN, NR4A3, NTN4, OGN, OLR1, PCDH9, PDE5A, PDK4, PEBP4, PGM5, PID1, PIP5K1B, PLA2G1B, PLAC9, PLEKHH2, PLN, PLSCR4, PPP1R14A, PRELP, PRKCE, PRKG1, PTGDS, PTPN21, PTPRG, RASL12, RECK, RERG, ROBO2, S100A4, SCARA5, SCEL, SCN4B, SDC2, SFTPC, SHANK3, SHE, SLC1A1, SLC39A8, SPARCL1, SPOCK2, STARD13, SYNC, SYNPO2, TBX5, TMEM204, TMEM47, TMT1A, TNNC1, TNXB, VAPA, VIPR1, WIF1, WWC2, ZFPM2, ZNF331

Column: CTM2-15-e70177-s011.xlsx-Venn_diagram-Down-Unnamed_14
Genes (147): ACKR4, ADAMTS8, ADARB1, ADCY9, ADGRF5, ADH1B, ADRB1, AFF3, ALOX5, ALOX5AP, ANGPT1, AOC3, AQP1, AQP4, ARAP3, ARHGAP18, ARHGEF6, ARRB1, C1orf198, CA4, CCDC68, CCDC69, CD74, CD93, CDKN1C, CDO1, CFLAR, CHRDL1, CITED2, CLDN18, CLEC12A, CLEC14A, CLIC5, COL13A1, COL4A3, COL6A6, COLEC12, CYBRD1, DENND3, DLC1, DOCK4, DUOX1, DUSP1, DUSP6, EFEMP1, ENTREP1, EPAS1, EPB41L2, ERG, FABP4, FAM107A, FAS, FBLN1, FBLN5, FHL1, FMO2, FOXF1, FRMD4A, GIMAP6, GLIPR2, GRK5, HLA-DPA1, HLA-DQB1, HLA-E, HSD17B6, ICAM2, IFIT3, IGSF10, ITGA8, ITGA9, ITM2A, JAM2, KANK2, KANK3, KDR, KLF2, LDB2, LMOD1, LYVE1, MAGI3, MFAP4, MMRN2, MNDA, MS4A4A, MS4A7, MSR1, MTARC2, MYADM, MYCT1, MYH10, NEDD9, NOSTRIN, NR4A1, PAPSS2, PEAK1, PECAM1, PGC, PHACTR2, PIGR, PLPP3, PMP22, PRKCB, PTGER4, PTPRB, PTPRC, QKI, RAB11FIP1, RASSF2, RBMS3, RETN, RGCC, RHOJ, RNF125, ROBO4, ROR1, RTKN2, RXFP1, SAMD9L, SAMHD1, SCARF1, SELP, SHROOM4, SLC46A2, SLCO2A1, SLIT2, SLIT3, SNX1, SNX25, SPTBN1, STEAP4, STOM, SUSD2, SVEP1, SYNE1, TACC1, TCF21, TGFBR2, TIMP2, TIMP3, TNS1, TTC28, UTRN, VEPH1, VGLL3, WFDC1, ZEB2, ZNF385B

Column: CTM2-15-e70177-s001.xlsx-Common_DEGs-Adenocarcinoma-Stage_I
Genes (243): ABCC3, ACP6, ADAMDEC1, ADSS1, AGR2, AIM2, AK4, ALDH18A1, ANKRD22, ANLN, ASPM, ATAD2, ATIC, AURKA, BAIAP2L1, BIK, BIRC5, BMAL2, BOLA2B, BRI3BP, BRIP1, BUB1, BUB1B, BZW2, CCDC167, CCDC34, CCNA2, CCNB1, CCNB2, CCNE2, CDC20, CDCA5, CDCA7, CDK1, CDKN3, CEACAM1, CENPE, CENPF, CENPK, CENPU, CEP55, CKS1B, CLDN10, CLDN3, COL10A1, COL11A1, COL1A1, COL1A2, COL3A1, COL5A2, CP, CR2, CRABP2, CREB3L4, CTSV, CXCL13, DDIT4L, DEPDC1, DLGAP5, DNAJC12, DSP, DTL, DTYMK, ECT2, EFNA4, EGLN3, ENC1, EPCAM, EPHB2, EPN3, ERO1A, ESRP1, EZH2, FA2H, FANCD2, FANCI, FBXO32, FCRL5, FDCSP, FEN1, FERMT1, FIGNL1, FUT2, FUT8, GALNT7, GCAT, GCNT3, GFPT1, GINS1, GMDS, GMNN, GOLM1, GPX2, GPX8, GREM1, GRHL1, GRTP1, H2BC4, H2BC5, H2BC7, HELLS, HJURP, HMGB3, HMMR, HS6ST2, IER5L, IGF2BP3, INAVA, IQGAP3, JPT1, JPT2, KCNK1, KCNN4, KDELR3, KDM5B, KHDC4, KIF11, KIF14, KIF20A, KIF26B, KIF2C, KNL1, KNOP1, KNTC1, KRTCAP3, LAD1, LGR4, MAD2L1, MARVELD3, MCM2, MCM4, MCRIP2, MELK, MKI67, MMP1, MMP12, MMP7, MMP9, MNX1, MS4A1, MSI2, MSTO1, MUC20, NCAPG, NECTIN4, NEK2, NME1, NUF2, OCIAD2, PABPC1L, PAFAH1B3, PAICS, PAK6, PBK, PCLAF, PDIA4, PDK1, PGM2L1, PKP3, PLEK2, PLOD2, PLPP2, POU2AF1, PPAT, PRC1, PRDX4, PROM2, PRR5-ARHGAP8, PSAT1, PSMG3, PTGES, PTK6, PTTG1, PYCR1, QPCT, RAB15, RACGAP1, RALGPS2, RCC1, RFC4, RGS17, RHOV, RMI2, RPP40, RRM2, S100P, SBK1, SEZ6L2, SFXN1, SFXN4, SGO2, SHMT2, SIX1, SIX4, SLC2A1, SLC44A5, SLC4A11, SLC7A11, SMIM22, SORD, SOX4, SPAG4, SPAG5, SPDEF, SPINK1, SPP1, SRD5A1, SRD5A3, SRPK1, ST6GALNAC1, STEAP1, STK39, STYK1, SULF1, TDRKH, TFB2M, TIMCC, TK1, TLCD1, TMEM45B, TMPRSS4, TMT1B, TMTC4, TNFRSF21, TOP2A, TOX3, TPBG, TPX2, TRIM2, TRIM59, TSPAN6, TTC39C, TTK, TXNDC17, TYMS, UBE2C, UBE2T, UQCC2, WFDC2, XDH, XPR1, ZNF692, ZWINT

Column: CTM2-15-e70177-s001.xlsx-Common_DEGs-Unnamed_1
Genes (570): ABCA3, ABCA6, ABCA8, ABCB1, ABCG2, ABLIM3, ACADL, ACKR4, ACOXL, ACP5, ACVRL1, ADAMTS1, ADAMTS8, ADAMTSL3, ADCY4, ADGRD1, ADGRE5, ADGRF5, ADGRL4, ADH1B, ADRB1, ADRB2, AGER, AKAP12, ALDH1A1, ALKAL2, ALOX5, ALOX5AP, ANGPTL1, ANKRD1, ANKRD29, ANKS1A, ANOS1, ANPEP, ANXA3, ANXA8, ANXA8L1, AOC3, APOBEC3A, APOL3, APOLD1, AQP1, AQP4, AQP9, ARHGEF15, ARHGEF26, ARHGEF6, ARL13B, ARMCX1, ARNT2, ARRDC4, BCHE, BCL2A1, BEX5, BMP2, C1QA, C4BPA, C5AR1, C7, C8B, CA2, CA3, CA4, CACHD1, CACNA2D2, CADM1, CALCRL, CAMK2N1, CAPSL, CARD16, CASKIN2, CASQ2, CAT, CAV1, CAV2, CAVIN1, CAVIN2, CBX7, CCBE1, CCDC102B, CCDC146, CCDC68, CCL21, CCM2L, CCN1, CCN2, CCN5, CCRL2, CD300LF, CD302, CD34, CD52, CD69, CD83, CD93, CDH5, CDHR3, CES1, CFD, CFL2, CHI3L2, CHRDL1, CHST9, CITED2, CLDN18, CLDN5, CLEC12A, CLEC14A, CLEC1A, CLEC3B, CLEC4A, CLIC3, CNRIP1, CNTN6, COL6A6, COLEC12, COX4I2, COX7A1, CPA3, CRIM1, CRYAB, CSF2RB, CSF3, CSRNP1, CST6, CSTA, CTNNAL1, CX3CL1, CX3CR1, CXCL2, CXCL3, CXCL5, CYBB, CYBRD1, CYP4B1, CYP4Z1, CYS1, CYYR1, DAAM2, DAPK2, DEPP1, DES, DKK3, DMBT1, DNAAF1, DNAJB4, DOCK4, DPEP2, DPT, DPYSL2, DRAM1, DUSP1, DYNLRB2, EBF1, ECRG4, EDN1, EDNRB, EFEMP1, EGFL7, EGR1, EGR3, ELMO1, EMCN, EML1, EMP1, EMP2, EMP3, ENPP2, ENTREP1, EPAS1, ESAM, EYA4, F8, FABP4, FABP5, FAM107A, FAM162B, FAM167A, FAM184A, FAM216B, FAM241A, FAM81B, FAT4, FBLN5, FBP1, FBXL7, FCER1A, FCER1G, FCGR1A, FCGR3A, FCGR3B, FCN1, FCN3, FERMT2, FEZ1, FGFBP2, FGR, FHL1, FHL5, FIBIN, FLRT3, FMO2, FMO3, FOS, FOSB, FOXF1, FRMD4B, FSTL3, FXYD6, GADD45B, GAS6, GATA6, GBP4, GDF10, GGTA1, GGTLC1, GHR, GIMAP4, GIMAP6, GIMAP7, GJA1, GJA4, GLIPR2, GMFG, GNG11, GPD1, GPM6A, GPM6B, GPR146, GPX3, GRK5, GYPC, HAS1, HBA1, HBA2, HBB, HCK, HDC, HECW2, HEG1, HHIP, HLF, HLX, HMCN1, HOXA5, HPGD, HPGDS, HSD11B1, HSD17B6, HSPB8, HYAL1, HYAL2, ICAM2, ID3, ID4, IGSF10, IL18R1, IL1B, IL33, IL3RA, IL6, IL7R, INMT, IQCN, ITLN1, ITM2A, ITPRIP, JAM2, JAML, JCAD, JUN, JUND, KANK3, KANK4, KAT2B, KCNJ15, KCNJ8, KCNK3, KCNT2, KCTD12, KDR, KIAA0040, KL, KLF2, KLF4, KLF6, KLK11, KLRF1, KRT4, LAMP3, LDLR, LGI3, LHFPL6, LIMCH1, LIMS2, LIPA, LMCD1, LRCH2, LRRC32, LRRC36, LRRK2, LRRN3, LRRN4, LYVE1, LYZ, MAFF, MAL, MAMDC2, MAOB, MAP3K8, MARCO, MCEMP1, MEIS1, MEOX2, MFAP4, MFSD2A, MICU3, MID1IP1, MME, MMRN1, MNDA, MRC1, MRGPRF, MS4A15, MS4A7, MS4A8, MSX1, MT1M, MYADM, MYH10, MYL9, MYOCD, MYZAP, NCF2, NCKAP5, NDNF, NDRG4, NEXN, NKD2, NKG7, NOSTRIN, NPR1, NR4A1, NR4A2, NRGN, NRN1, NTM, NTN4, NUPR1, NXF3, OGN, OLFML1, OLFML2A, OLR1, OSCAR, OTUD1, P2RY14, P3H2, PALD1, PALMD, PCDH12, PCDH17, PCDH9, PCOLCE2, PDE2A, PDK4, PDLIM3, PDZD2, PEAK1, PEAR1, PEBP4, PECAM1, PGC, PHACTR1, PIGR, PILRA, PIP5K1B, PKDCC, PKIG, PLA1A, PLA2G1B, PLA2G2A, PLAC8, PLBD1, PLCB4, PLCE1, PLCXD3, PLN, PLPP3, PLSCR4, PMP22, PNPLA6, PODXL, PPARG, PPBP, PPP1R14A, PPP1R14C, PPP1R15A, PRAM1, PRG4, PRICKLE1, PRICKLE2, PRIMA1, PROS1, PRRG1, PTGDS, PTGS2, PTN, PTPRB, PTPRM, PTX3, PXDC1, RAI2, RAMP2, RAMP3, RAPGEF4, RARRES2, RASGRF1, RASL12, RASSF2, RBP4, RBP7, REEP1, RERG, RETN, RFLNB, RGCC, RHEX, RNASE4, RNF128, RNF182, ROR1, RPGR, RRAD, RRAS, RSPH1, RSPO3, RTN1, S100A12, S100A3, S100A4, S100A8, SASH1, SCARA5, SCGB1A1, SCGB3A1, SCGB3A2, SCN4B, SCN7A, SCNN1B, SCNN1G, SELE, SELP, SEMA3B, SEMA3G, SEMA5A, SEPTIN10, SERINC1, SERPING1, SERTAD1, SERTM1, SFTPA1, SFTPA2, SFTPC, SFTPD, SGCE, SGCG, SGIP1, SGK1, SH3BP5, SH3GL3, SHANK3, SHE, SHISA2, SHISA3, SHROOM4, SLA, SLC14A1, SLC1A1, SLC22A4, SLC24A3, SLC25A25, SLC26A9, SLC27A3, SLC2A3, SLC31A2, SLC46A2, SLC47A1, SLC5A9, SLC6A4, SLC7A7, SLCO2A1, SLCO4C1, SLIT2, SMAD7, SNTN, SNX30, SOCS2, SOCS3, SOSTDC1, SOX17, SOX7, SPARCL1, SPRY4, SRPX, ST6GALNAC2, ST6GALNAC3, ST6GALNAC5, STAC, STARD4, STARD9, STEAP4, STOM, SUSD2, SYNC, SYNE1, SYNM, TACC1, TCEAL2, TCEAL7, TCF21, TENT5B, TGFBR2, TGFBR3, THBD, THEMIS2, THSD1, TIMP3, TIPARP, TM6SF1, TMEM100, TMEM178A, TMEM255A, TMEM273, TMEM47, TMEM74B, TMEM88, TMSB15A, TNNC1, TNS2, TOX2, TPPP3, TPSAB1, TRHDE, TRPC6, TSPAN18, TSPAN7, TTC7B, TUBB6, TYROBP, TYRP1, VEGFD, VGLL3, VIM, VIPR1, VSIG4, WASF3, WFDC1, WFS1, WIF1, WWC2, ZBBX, ZBED2, ZBTB16, ZC3H12C, ZFP36, ZNF106, ZNF331, ZNF385B, ZNF423

Column: CTM2-15-e70177-s001.xlsx-Common_DEGs-Adenocarcinoma-Stage_II
Genes (247): ABCC3, ACP6, ADAMDEC1, ADSS1, AGR2, AIM2, AK4, ALDH18A1, ANKRD22, ANLN, ASPM, ATAD2, ATIC, AURKA, BAIAP2L1, BIK, BIRC5, BMAL2, BOLA2B, BRI3BP, BRIP1, BUB1, BUB1B, BZW2, CCDC167, CCDC34, CCNA2, CCNB1, CCNB2, CCNE2, CDC20, CDCA5, CDCA7, CDK1, CDKN3, CEACAM1, CENPE, CENPF, CENPK, CENPU, CEP55, CKS1B, CLDN10, CLDN3, CNPY2, COL10A1, COL11A1, COL1A1, COL1A2, COL3A1, COL5A2, CP, CR2, CRABP2, CREB3L4, CTSV, CXCL13, DDIT4L, DEPDC1, DLGAP5, DNAJC12, DSG2, DSP, DTL, DTYMK, ECT2, EFNA4, EGLN3, ENC1, EPCAM, EPHB2, EPN3, ERO1A, ESRP1, EZH2, FA2H, FANCD2, FANCI, FBXO32, FCRL5, FDCSP, FEN1, FERMT1, FIGNL1, FUT2, FUT8, GALNT7, GCAT, GCNT3, GFPT1, GINS1, GMDS, GMNN, GOLM1, GPX2, GPX8, GREM1, GRHL1, GRTP1, H2BC4, H2BC5, H2BC7, HELLS, HJURP, HMGB3, HMMR, HS6ST2, IER5L, IGF2BP3, INAVA, IQGAP3, JPT1, JPT2, KCNK1, KCNN4, KDELR3, KDM5B, KHDC4, KIF11, KIF14, KIF20A, KIF26B, KIF2C, KNL1, KNOP1, KNTC1, KRTCAP3, LAD1, LGR4, MAD2L1, MARVELD3, MCM2, MCM4, MELK, MKI67, MMP1, MMP12, MMP7, MMP9, MNX1, MS4A1, MSI2, MSTO1, MTFP1, MUC20, NCAPG, NECTIN4, NEK2, NME1, NUF2, OCIAD2, PABPC1L, PAFAH1B3, PAICS, PAK6, PBK, PCLAF, PDIA4, PDK1, PFDN6, PGM2L1, PKP3, PLEK2, PLOD2, PLPP2, POU2AF1, PPAT, PRC1, PRDX4, PROM2, PRR5-ARHGAP8, PSAT1, PSMG3, PTGES, PTK6, PTTG1, PYCR1, QPCT, RAB15, RACGAP1, RALGPS2, RCC1, RFC4, RGS17, RHOV, RMI2, RPP40, RRM2, S100P, SBK1, SEZ6L2, SFXN1, SFXN4, SGO2, SHMT2, SIX1, SIX4, SLC2A1, SLC44A5, SLC4A11, SLC7A11, SMIM22, SORD, SOX4, SPAG4, SPAG5, SPDEF, SPINK1, SPP1, SRD5A1, SRD5A3, SRPK1, ST6GALNAC1, STEAP1, STK39, STYK1, SULF1, TDRKH, TFB2M, TIMCC, TK1, TLCD1, TMED3, TMEM45B, TMPRSS4, TMT1B, TMTC4, TNFRSF21, TOP2A, TOX3, TPBG, TPX2, TRIM2, TRIM59, TSPAN6, TTC39C, TTK, TXNDC17, TYMS, UBE2C, UBE2T, UQCC2, WFDC2, XDH, XPR1, ZNF692, ZWINT

Column: CTM2-15-e70177-s001.xlsx-Common_DEGs-Unnamed_3
Genes (581): ABCA3, ABCA6, ABCA8, ABCB1, ABCG2, ABLIM3, ACADL, ACKR4, ACOXL, ACP5, ACVRL1, ADAMTS1, ADAMTS8, ADAMTSL3, ADCY4, ADGRD1, ADGRE5, ADGRF5, ADGRL4, ADH1B, ADRB1, ADRB2, AGER, AKAP12, ALDH1A1, ALKAL2, ALOX5, ALOX5AP, AMOTL2, ANGPTL1, ANKRD1, ANKRD29, ANKS1A, ANOS1, ANPEP, ANXA3, ANXA8, ANXA8L1, AOC3, APOBEC3A, APOL3, APOLD1, AQP1, AQP4, AQP9, ARHGEF15, ARHGEF26, ARHGEF6, ARL13B, ARMCX1, ARNT2, ARRDC4, BCHE, BCL2A1, BEX5, BMP2, C1QA, C4BPA, C5AR1, C7, C8B, CA2, CA3, CA4, CACHD1, CACNA2D2, CADM1, CALCRL, CAMK2N1, CAPSL, CARD16, CASKIN2, CASQ2, CAT, CAV1, CAV2, CAVIN1, CAVIN2, CBX7, CCBE1, CCDC102B, CCDC146, CCDC68, CCL2, CCM2L, CCN1, CCN2, CCN5, CCRL2, CD300LF, CD302, CD34, CD52, CD69, CD83, CD93, CDH5, CDHR3, CES1, CFD, CFL2, CHI3L2, CHRDL1, CHST9, CITED2, CLDN18, CLDN5, CLEC12A, CLEC14A, CLEC1A, CLEC3B, CLIC3, CNRIP1, CNTN6, COL6A6, COLEC12, COX4I2, COX7A1, CPA3, CRIM1, CRYAB, CSF2RB, CSF3, CSRNP1, CST6, CSTA, CTNNAL1, CX3CL1, CX3CR1, CXCL16, CXCL2, CXCL3, CXCL5, CYBB, CYBRD1, CYP4B1, CYP4X1, CYP4Z1, CYS1, CYYR1, DAAM2, DACT3, DAPK2, DEPP1, DES, DKK3, DMBT1, DNAAF1, DNAJB4, DOCK4, DPEP2, DPT, DPYSL2, DRAM1, DUSP1, DYNLRB2, EBF1, ECRG4, EDN1, EDNRB, EFEMP1, EGFL7, EGR1, EGR3, ELMO1, EMCN, EML1, EMP1, EMP2, EMP3, ENTREP1, EPAS1, ESAM, ETS2, EYA4, F8, FABP4, FABP5, FAM107A, FAM162B, FAM167A, FAM184A, FAM216B, FAM241A, FAM81B, FAT4, FBLN5, FBP1, FBXL7, FCER1A, FCER1G, FCGR1A, FCGR3A, FCGR3B, FCN1, FCN3, FERMT2, FEZ1, FGFBP2, FGG, FGR, FHL1, FHL5, FIBIN, FLRT3, FMO2, FMO3, FOS, FOSB, FOXF1, FRMD4B, FSTL3, FXYD6, GADD45B, GAS6, GATA6, GBP4, GDF10, GGTA1, GGTLC1, GHR, GIMAP4, GIMAP6, GIMAP7, GJA1, GJA4, GLIPR2, GMFG, GNG11, GPD1, GPM6A, GPM6B, GPR146, GPRASP1, GPX3, GRK5, GYPC, HAS1, HBA1, HBA2, HBB, HCK, HDC, HECW2, HEG1, HHIP, HLF, HLX, HMCN1, HOXA5, HPGD, HPGDS, HSD11B1, HSD17B6, HSPB8, HYAL1, HYAL2, ICAM2, ID3, ID4, IGSF10, IL18R1, IL1B, IL33, IL3RA, IL6, IL7R, INMT, IQCN, ITGAM, ITLN1, ITM2A, ITPRIP, JAM2, JAML, JCAD, JUN, JUND, KANK3, KANK4, KAT2B, KCNJ15, KCNJ8, KCNK3, KCNT2, KCTD12, KDR, KIAA0040, KL, KLF2, KLF4, KLF6, KLK11, KLRF1, KRT4, LAMP3, LDLR, LGI3, LHFPL6, LIMCH1, LIMS2, LIPA, LMCD1, LRCH2, LRRC32, LRRC36, LRRC70, LRRK2, LRRN3, LRRN4, LYVE1, LYZ, MAFF, MAL, MAMDC2, MAOB, MAP3K8, MARCO, MCEMP1, MEIS1, MEOX2, MFAP4, MFSD2A, MICU3, MID1IP1, MME, MMRN1, MNDA, MRC1, MRGPRF, MS4A15, MS4A7, MS4A8, MT1M, MYADM, MYH10, MYL9, MYOCD, MYZAP, NCALD, NCF2, NCKAP5, NDNF, NDRG4, NEXN, NKD2, NKG7, NOSTRIN, NPR1, NR4A1, NR4A2, NRGN, NRN1, NTM, NTN4, NUPR1, NXF3, OGN, OLFML1, OLFML2A, OLR1, OSCAR, OSR1, OTUD1, P2RY14, P3H2, PALD1, PALMD, PCDH12, PCDH17, PCDH9, PCOLCE2, PDE2A, PDK4, PDLIM1, PDLIM3, PDZD2, PEAK1, PEAR1, PEBP4, PECAM1, PGC, PHACTR1, PIGR, PILRA, PIP5K1B, PKDCC, PKIG, PLA1A, PLA2G1B, PLA2G2A, PLAC8, PLBD1, PLCB4, PLCE1, PLCXD3, PLPP3, PLSCR4, PMP22, PNPLA6, PODXL, PPARG, PPBP, PPP1R14A, PPP1R14C, PPP1R15A, PRAM1, PRDM6, PRG4, PRICKLE1, PRICKLE2, PRIMA1, PROS1, PRRG1, PTGDS, PTN, PTPRB, PTPRM, PTX3, PXDC1, RAI2, RAMP2, RAMP3, RAPGEF4, RARRES2, RASGRF1, RASL12, RASSF2, RBP4, RBP7, REEP1, RERG, RETN, RFLNB, RGCC, RHEX, RNASE1, RNASE4, RNF128, RNF182, ROR1, RPGR, RRAD, RRAS, RSPH1, RSPO3, RTN1, S100A12, S100A3, S100A4, S100A8, SASH1, SCARA5, SCGB1A1, SCGB3A1, SCGB3A2, SCN4B, SCN7A, SCNN1B, SCNN1G, SELE, SELP, SEMA3B, SEMA3G, SEMA5A, SEPTIN10, SERINC1, SERPIND1, SERPING1, SERTAD1, SERTM1, SFTPA1, SFTPA2, SFTPC, SFTPD, SGCE, SGCG, SGIP1, SGK1, SH3BP5, SH3GL3, SHANK3, SHE, SHISA2, SHISA3, SHROOM4, SLA, SLC14A1, SLC1A1, SLC22A4, SLC24A3, SLC25A25, SLC26A9, SLC27A3, SLC2A3, SLC31A2, SLC46A2, SLC47A1, SLC5A9, SLC6A4, SLC7A7, SLCO2A1, SLCO4C1, SLIT2, SMAD7, SNTN, SNX30, SOCS2, SOCS3, SOSTDC1, SOX17, SOX7, SPARCL1, SPRY4, SRPX, ST6GALNAC2, ST6GALNAC3, ST6GALNAC5, STAC, STARD4, STARD9, STEAP4, STOM, SUSD2, SYNC, SYNE1, SYNM, TACC1, TCEAL2, TCEAL7, TCF21, TENT5B, TGFBR2, TGFBR3, THBD, THSD1, TIMP3, TIPARP, TM6SF1, TMEM100, TMEM170B, TMEM178A, TMEM255A, TMEM273, TMEM47, TMEM74B, TMEM88, TMSB15A, TNNC1, TNS2, TOX2, TPPP3, TPSAB1, TRHDE, TRPC6, TSC22D3, TSPAN18, TSPAN7, TUBB6, TYROBP, TYRP1, UNC13B, VEGFD, VGLL3, VIM, VIPR1, VSIG4, WASF3, WFDC1, WFS1, WIF1, WWC2, ZBBX, ZBED2, ZBTB16, ZC3H12C, ZFP36, ZNF106, ZNF331, ZNF385B, ZNF423

Column: CTM2-15-e70177-s001.xlsx-Common_DEGs-Adenocarcinoma-Stage_III-IV
Genes (245): ABCC3, ACP6, ADAMDEC1, ADSS1, AGR2, AIM2, AK4, ALDH18A1, ANKRD22, ANLN, ASPM, ATAD2, ATIC, AURKA, BAIAP2L1, BIK, BIRC5, BMAL2, BOLA2B, BRI3BP, BRIP1, BUB1, BUB1B, BZW2, CBX3, CCDC167, CCDC34, CCNA2, CCNB1, CCNB2, CCNE2, CDC20, CDCA5, CDCA7, CDK1, CDKN3, CEACAM1, CENPE, CENPF, CENPK, CENPU, CEP55, CKS1B, CLDN10, CLDN3, COL10A1, COL11A1, COL1A1, COL1A2, COL3A1, COL5A2, CP, CR2, CRABP2, CREB3L4, CTSV, CXCL13, DDIT4L, DEPDC1, DLGAP5, DNAJC12, DSG2, DSP, DTL, DTYMK, ECT2, EFNA4, EGLN3, EPCAM, EPHB2, EPN3, ERO1A, ESRP1, EZH2, FA2H, FANCD2, FANCI, FBXO32, FCRL5, FDCSP, FEN1, FERMT1, FIGNL1, FUT2, FUT8, GALNT7, GCAT, GCNT3, GINS1, GMDS, GMNN, GOLM1, GPX2, GPX8, GREM1, GRHL1, GRTP1, H1-2, H2BC4, H2BC5, H2BC7, HELLS, HJURP, HMGB3, HMMR, HS6ST2, IER5L, IGF2BP3, INAVA, IQGAP3, JPT1, JPT2, KCNK1, KCNN4, KDELR3, KDM5B, KHDC4, KIF11, KIF14, KIF20A, KIF26B, KIF2C, KNL1, KNOP1, KNTC1, KRTCAP3, LAD1, LGR4, MAD2L1, MARVELD3, MCM2, MCM4, MCRIP2, MELK, MKI67, MMP1, MMP12, MMP7, MMP9, MNX1, MSI2, MSTO1, MTFP1, MUC20, NCAPG, NECTIN4, NEK2, NME1, NUF2, OCIAD2, PABPC1L, PAFAH1B3, PAICS, PAK6, PBK, PCLAF, PDIA4, PDK1, PFDN6, PGM2L1, PKP3, PLEK2, PLOD2, PLPP2, PPAT, PRC1, PRDX4, PROM2, PRR5-ARHGAP8, PSAT1, PSMG3, PTGES, PTK6, PTTG1, PYCR1, QPCT, RAB15, RACGAP1, RALGPS2, RCC1, RFC4, RGS17, RHOV, RMI2, RPP40, RRM2, S100P, SBK1, SEZ6L2, SFXN1, SFXN4, SGO2, SHMT2, SIX1, SIX4, SLC2A1, SLC44A5, SLC4A11, SLC7A11, SMIM22, SORD, SOX4, SPAG4, SPAG5, SPDEF, SPINK1, SPP1, SRD5A1, SRD5A3, SRPK1, ST6GALNAC1, STEAP1, STK39, STYK1, SULF1, TDRKH, TFB2M, TIMCC, TK1, TLCD1, TMED3, TMEM45B, TMPRSS4, TMT1B, TMTC4, TNFRSF21, TOP2A, TOX3, TPBG, TPX2, TRIM2, TRIM59, TSPAN6, TTC39C, TTK, TXNDC17, TYMS, UBE2C, UBE2T, UQCC2, WFDC2, XDH, XPR1, ZNF692, ZWINT

Column: CTM2-15-e70177-s001.xlsx-Common_DEGs-Unnamed_5
Genes (585): ABCA3, ABCA6, ABCA8, ABCB1, ABCG2, ABLIM3, ACADL, ACKR4, ACOXL, ACP5, ACVRL1, ADAMTS1, ADAMTS8, ADAMTSL3, ADCY4, ADGRD1, ADGRE5, ADGRF5, ADGRL4, ADH1B, ADRB1, ADRB2, AGER, AKAP12, ALDH1A1, ALKAL2, ALOX5, ALOX5AP, AMOTL2, ANGPTL1, ANKRD1, ANKRD29, ANKS1A, ANOS1, ANPEP, ANXA3, ANXA8, ANXA8L1, AOC3, APOBEC3A, APOL3, APOLD1, AQP1, AQP4, AQP9, ARHGEF15, ARHGEF26, ARHGEF6, ARL13B, ARMCX1, ARNT2, ARRDC4, BCHE, BCL2A1, BEX5, BMP2, C1QA, C4BPA, C5AR1, C7, C8B, CA2, CA3, CA4, CACHD1, CACNA2D2, CADM1, CALCRL, CAMK2N1, CAPSL, CARD16, CASKIN2, CASQ2, CAT, CAV1, CAV2, CAVIN1, CAVIN2, CBX7, CCBE1, CCDC102B, CCDC146, CCDC68, CCL2, CCL21, CCM2L, CCN1, CCN2, CCN5, CCRL2, CD300LF, CD302, CD34, CD52, CD69, CD83, CD93, CDH5, CDHR3, CES1, CFD, CFL2, CHI3L2, CHRDL1, CHST9, CITED2, CLDN18, CLDN5, CLEC12A, CLEC14A, CLEC1A, CLEC3B, CLEC4A, CLIC2, CLIC3, CNRIP1, CNTN6, COL6A6, COLEC12, COX4I2, COX7A1, CPA3, CRIM1, CRYAB, CSF2RB, CSF3, CSRNP1, CST6, CSTA, CTNNAL1, CX3CL1, CX3CR1, CXCL16, CXCL2, CXCL3, CXCL5, CYBB, CYBRD1, CYP4B1, CYP4X1, CYP4Z1, CYS1, CYYR1, DAAM2, DAPK2, DEPP1, DES, DKK3, DMBT1, DNAAF1, DNAJB4, DOCK4, DPEP2, DPT, DPYSL2, DRAM1, DUSP1, DYNLRB2, EBF1, ECRG4, EDN1, EDNRB, EFEMP1, EGFL7, EGR1, EGR3, ELMO1, EMCN, EML1, EMP1, EMP2, EMP3, ENPP2, ENTREP1, EPAS1, ESAM, ETS2, EYA4, F8, FABP4, FABP5, FAM107A, FAM162B, FAM167A, FAM184A, FAM216B, FAM241A, FAM81B, FAT4, FBLN5, FBP1, FBXL7, FCER1A, FCER1G, FCGR1A, FCGR3A, FCGR3B, FCN1, FCN3, FERMT2, FEZ1, FGFBP2, FGG, FGR, FHL1, FHL5, FIBIN, FLRT3, FMO2, FMO3, FOS, FOSB, FOXF1, FRMD4B, FXYD6, GADD45B, GAS6, GATA6, GBP4, GDF10, GGTA1, GGTLC1, GHR, GIMAP4, GIMAP6, GIMAP7, GJA1, GJA4, GLIPR2, GMFG, GNG11, GPD1, GPM6A, GPM6B, GPR146, GPRASP1, GPX3, GRK5, GYPC, HAS1, HBA1, HBA2, HBB, HCK, HDC, HECW2, HEG1, HHIP, HLA-DRA, HLF, HLX, HMCN1, HOXA5, HPGD, HPGDS, HSD11B1, HSD17B6, HSPB8, HYAL1, HYAL2, ICAM2, ID3, ID4, IGSF10, IL18R1, IL1B, IL33, IL3RA, IL6, IL7R, INMT, IQCN, ITGAM, ITLN1, ITM2A, ITPRIP, JAM2, JAML, JCAD, JUN, JUND, KANK3, KANK4, KAT2B, KCNJ15, KCNJ8, KCNK3, KCNT2, KCTD12, KDR, KIAA0040, KL, KLF2, KLF4, KLF6, KLK11, KLRF1, KRT4, LAMP3, LBH, LDLR, LGI3, LHFPL6, LIMCH1, LIMS2, LIPA, LMCD1, LRCH2, LRRC32, LRRC36, LRRC70, LRRK2, LRRN3, LRRN4, LYVE1, LYZ, MAFF, MAL, MAMDC2, MAOB, MAP3K8, MARCO, MCEMP1, MEIS1, MEOX2, MFAP4, MFSD2A, MICU3, MID1IP1, MME, MMRN1, MNDA, MRC1, MRGPRF, MS4A15, MS4A7, MS4A8, MSX1, MT1M, MYADM, MYH10, MYL9, MYOCD, MYZAP, NCALD, NCF2, NCKAP5, NDNF, NDRG4, NEXN, NKD2, NKG7, NOSTRIN, NPR1, NR4A1, NR4A2, NRGN, NRN1, NTM, NTN4, NUPR1, NXF3, OGN, OLFML1, OLFML2A, OLR1, OSCAR, OSR1, OTUD1, P2RY14, P3H2, PALD1, PALMD, PCDH12, PCDH17, PCDH9, PCOLCE2, PDE2A, PDK4, PDLIM1, PDLIM3, PDZD2, PEAK1, PEAR1, PEBP4, PECAM1, PGC, PHACTR1, PIGR, PILRA, PIP5K1B, PKDCC, PKIG, PLA1A, PLA2G1B, PLA2G2A, PLAC8, PLBD1, PLCB4, PLCE1, PLCXD3, PLN, PLPP3, PLSCR4, PMP22, PNPLA6, PODXL, PPARG, PPBP, PPP1R14A, PPP1R14C, PPP1R15A, PRAM1, PRDM6, PRG4, PRICKLE1, PRICKLE2, PRIMA1, PROS1, PTGDS, PTGS2, PTN, PTPRB, PTPRM, PTX3, PXDC1, RAI2, RAMP2, RAMP3, RAPGEF4, RARRES2, RASGRF1, RASL12, RASSF2, RBP4, RBP7, REEP1, RERG, RETN, RFLNB, RGCC, RHEX, RNASE1, RNASE4, RNF128, RNF182, ROR1, RPGR, RRAD, RRAS, RSPH1, RSPO3, RTN1, S100A12, S100A3, S100A4, S100A8, SASH1, SCARA5, SCGB1A1, SCGB3A1, SCGB3A2, SCN4B, SCN7A, SCNN1B, SCNN1G, SELE, SELP, SEMA3B, SEMA3G, SEMA5A, SERINC1, SERPIND1, SERPING1, SERTAD1, SERTM1, SFTPA1, SFTPA2, SFTPC, SFTPD, SGCE, SGCG, SGIP1, SGK1, SH3BP5, SH3GL3, SHANK3, SHE, SHISA2, SHISA3, SHROOM4, SLA, SLC14A1, SLC1A1, SLC24A3, SLC25A25, SLC26A9, SLC27A3, SLC2A3, SLC31A2, SLC46A2, SLC47A1, SLC5A9, SLC6A4, SLC7A7, SLCO2A1, SLCO4C1, SLIT2, SMAD7, SNTN, SNX30, SOCS2, SOCS3, SOSTDC1, SOX17, SOX7, SPARCL1, SPRY4, SRPX, ST6GALNAC2, ST6GALNAC3, ST6GALNAC5, STAC, STARD4, STARD9, STOM, SUSD2, SYNC, SYNE1, SYNM, TACC1, TCEAL2, TCEAL7, TCF21, TENT5B, TGFBR2, TGFBR3, THBD, THEMIS2, THSD1, TIMP3, TIPARP, TM6SF1, TMEM100, TMEM170B, TMEM178A, TMEM255A, TMEM273, TMEM47, TMEM74B, TMEM88, TMSB15A, TNNC1, TNS2, TOX2, TPPP3, TPSAB1, TRHDE, TRPC6, TSC22D3, TSPAN18, TSPAN7, TTC7B, TUBB6, TYROBP, TYRP1, UNC13B, VEGFD, VGLL3, VIM, VIPR1, VSIG4, WASF3, WFDC1, WFS1, WIF1, WWC2, ZBBX, ZBED2, ZBTB16, ZFP36, ZNF106, ZNF331, ZNF385B, ZNF423

Column: CTM2-15-e70177-s001.xlsx-Common_DEGs-Squamous_cell_carcinoma-Stage_I
Genes (822): ABCA13, ABCC1, ABCC5, ABTB3, ACKR3, ACTL6A, ACVR1C, ADA, ADAM23, ADD2, ADGRF4, ADH7, ADM, ADSL, AHCY, AHNAK2, AIMP2, AK4, AKR1B10, AKR1C1, AKR1C2, AKR1C3, ALDH3A1, ALDH3B2, ALDOA, ALDOC, ALG3, ALKBH2, ALYREF, AMMECR1, ANLN, ANXA8, APOBEC3B, ARHGEF4, ARL4D, ARTN, ASPM, ATAD2, ATP11B, ATP13A3, ATP23, ATP2A2, ATP5MC1, AUNIP, AURKA, AURKB, B3GNT5, B4GALT4, BAIAP2L1, BCL11A, BDH1, BIK, BIRC5, BLM, BMAL2, BMP7, BNC1, BOLA3, BOP1, BRCA1, BRCA2, BRI3BP, BRIP1, BRIX1, BUB1, BUB1B, BYSL, BZW2, CA12, CA9, CACNA2D3, CALB1, CAPNS2, CARM1, CBLC, CCDC138, CCDC150, CCDC34, CCDC86, CCL26, CCNA1, CCNA2, CCNB1, CCNB2, CCNE1, CCNE2, CCT3, CCT4, CCT6A, CD109, CDC20, CDC25A, CDC25C, CDC45, CDC6, CDCA2, CDCA3, CDCA4, CDCA5, CDCA7, CDCA8, CDCP1, CDH1, CDK1, CDK4, CDK5R1, CDKN3, CEL, CELSR2, CENPA, CENPE, CENPF, CENPH, CENPI, CENPK, CENPL, CENPM, CENPN, CENPO, CENPU, CEP152, CEP55, CEP76, CERS3, CFAP20DC, CFAP251, CHAC2, CHAF1A, CHEK1, CHEK2, CHP2, CHRM3, CHTF18, CKAP2, CKAP4, CKAP5, CKMT1A, CKMT1B, CKS1B, CKS2, CLCA2, CLDN1, CLNS1A, CLSTN1, CMAS, CMSS1, CNFN, CNTNAP2, COA6, COCH, COL11A1, COL17A1, COL4A6, COL7A1, CPSF3, CSE1L, CSRP2, CSTA, CSTF2, CTSV, CXCL14, CYP2S1, CYP4F2, CYP4F3, DAPL1, DBF4, DCAF13, DCUN1D1, DCUN1D5, DDIAS, DDIT4, DDR1, DDX39A, DDX55, DEPDC1, DEPDC1B, DEPDC7, DGKA, DIO2, DIP2B, DKC1, DLG1, DLGAP5, DLX6, DMRT2, DMRTA2, DNA2, DNAJB11, DNAJC9, DNMT3A, DNMT3B, DPP3, DQX1, DROSHA, DSC2, DSC3, DSCC1, DSG2, DSG3, DSN1, DSP, DTL, E2F7, E2F8, ECT2, EEF1AKMT4, EFNA4, EFS, EGLN3, EHHADH, EIF3B, EIF4EBP1, ELOVL6, EMC9, ENO1, EPHB3, EPN3, ERCC6L, ERO1A, ESPL1, ESRP1, EXO1, EXOSC4, EYA2, EZH2, F12, F2RL1, F2RL2, FAM162A, FAM169A, FAM220A, FANCA, FANCD2, FANCG, FANCI, FASTKD4, FAT2, FBL, FBN2, FBXO32, FBXO41, FBXO45, FEN1, FERMT1, FGF11, FGFBP1, FIGNL1, FKBP4, FLAD1, FOXE1, FOXM1, FOXRED2, FRMD6, FSCN1, FSTL5, FXR1, FXYD3, GALNT14, GAPDH, GART, GCAT, GCLC, GCLM, GCSH, GDA, GDAP1, GEMIN2, GEN1, GGCT, GGH, GINS1, GINS2, GINS3, GJB3, GJB5, GJB6, GMNN, GMPS, GNPNAT1, GOLGA8A, GPC1, GPHRA, GPHRB, GPI, GPR87, GPX2, GPX7, GREM1, GRHL1, GRHL3, GRIN2D, GRIP1, GSDMC, GTPBP8, GTSE1, H2AC8, H2AX, H2BC5, H2BC7, HDHD5, HELLS, HES1, HES2, HILPDA, HJURP, HMGA2, HMGB3, HMMR, HOMER3, HOXA1, HOXA10, HOXB7, HOXC6, HOXC9, HOXD10, HOXD11, HPRT1, HRAS, HS3ST3A1, HS6ST1, HS6ST2, HSD17B1, HYLS1, IDH2, IGF2BP2, IGF2BP3, IGFBP2, IGFBP3, IGSF9, IL36G, ILF2, INTS13, INTS7, IQGAP3, IRF6, IRX4, ITGA6, ITGB4, ITGB8, IVL, JAG1, JAG2, JPT1, JPT2, JUP, KCNK1, KCTD1, KDELR3, KDM5B, KIF11, KIF14, KIF15, KIF18A, KIF18B, KIF20A, KIF21A, KIF23, KIF2C, KIF4A, KIFC1, KLC3, KLF5, KLHL13, KNL1, KNSTRN, KNTC1, KPNA2, KREMEN1, KRI1, KRT10, KRT13, KRT14, KRT15, KRT16, KRT17, KRT19, KRT5, KRT6A, KRT6B, KRTCAP3, KRTDAP, LAD1, LAGE3, LAMA1, LAMC2, LCLAT1, LDHA, LDLRAD3, LEF1, LGALS7, LGALS7B, LIG1, LMNB1, LMNB2, LPAR3, LRATD1, LRP8, LRRC1, LRRC8D, LSG1, LSM5, LSM7, LSR, LTB4R, LY6D, LY6K, LYPD3, LYPD6B, MACROH2A2, MAD2L1, MAGEA3, MAGEA6, MAGEF1, MAP3K13, MAPK6, MARK1, MARVELD3, MB, MCM10, MCM2, MCM3, MCM4, MCM5, MCM6, MCM7, MCM8, MELK, MELTF, MICAL3, MICALL1, MIS18A, MKI67, MLLT11, MMP1, MMP10, MMP11, MMP12, MMP14, MMP3, MNAT1, MORC2, MPHOSPH9, MRAP2, MRGBP, MRPL12, MRPL3, MRPL36, MRPL47, MRPS12, MSH6, MSI2, MSTO1, MTCL1, MTFP1, MTFR2, MTIF2, MUCL1, MXRA5, MYBL2, MZT2A, MZT2B, NAV1, NCAPD2, NCAPG, NCAPG2, NCAPH, NCBP2, NCBP2AS2, NDC1, NDC80, NDRG1, NDUFS6, NEB, NECTIN1, NECTIN4, NEK2, NELFCD, NETO2, NHERF1, NHS, NIFK, NIPSNAP1, NIT2, NMB, NME1, NME2, NOP56, NOX4, NPM3, NR2C2AP, NRARP, NRIP3, NSUN2, NTRK2, NTS, NUDT1, NUDT11, NUF2, NUP107, NUP155, NUP205, NUP37, OIP5, OLA1, OPA1, ORC5, ORC6, OTULIN, OVOL1, P3H4, PAFAH1B3, PAICS, PAK1, PAK6, PARL, PAX6, PAX9, PBK, PCDH19, PCLAF, PCNA, PDCD5, PDCD6, PDK1, PEDS1, PERP, PES1, PFKFB4, PFN2, PGF, PGK1, PGM2, PGM2L1, PHF5A, PI3, PIGX, PIMREG, PIR, PITX1, PKM, PKP1, PKP2, PKP3, PLA2R1, PLAAT1, PLAU, PLD1, PLEKHG3, PLEKHG4B, PLEKHH1, PLK4, PLOD2, PLP2, PMAIP1, PNO1, PNPT1, POLA2, POLD2, POLE2, POLQ, POLR2H, POLR3G, POPDC3, PPAT, PPFIA4, PPIF, PPIL1, PPME1, PPP2R2C, PRAME, PRC1, PRIM1, PRKDC, PRKX, PRPF19, PRPS2, PRR5, PRXL2A, PSAT1, PSMD14, PSME4, PSMG1, PSMG3, PTDSS1, PTGFRN, PTHLH, PTPRZ1, PTS, PTTG1, PXYLP1, RAB38, RAB5IF, RACGAP1, RAD51, RAD51AP1, RAD54B, RAE1, RANBP1, RANGAP1, RAP2B, RAPGEFL1, RBL1, RCC2, RCCD1, RFC4, RFC5, RFWD3, RHBDD3, RHCG, RHNO1, RHOV, RIOK1, RIPK4, RMI2, RNASEH2A, RNF168, RNF217, RNF7, RPA3, RPL17, RPL39L, RPP25, RPP40, RRM2, RSRC1, RTKN, RUMY1, RUMY2, RUMY3, RUSC1, RUVBL1, S100A11, S100A16, S100A2, S1PR5, SAC3D1, SACK1A, SACK1B, SACK1C, SACK1F, SACK1G, SACK1H, SAPCD2, SASS6, SDC1, SDHAF3, SDK2, SDR42E1, SELENOI, SEMA4B, SERPINB13, SERPINB3, SERPINB4, SERPINE2, SESN3, SFN, SFXN1, SGO2, SGPL1, SHCBP1, SHMT2, SHOX2, SIAH2, SINHCAF, SIX1, SIX2, SIX4, SKP2, SLC13A5, SLC16A1, SLC16A9, SLC1A4, SLC25A39, SLC2A1, SLC35G1, SLC38A1, SLC4A11, SLC6A8, SLC7A5, SMC4, SMC6, SMS, SNAI2, SNAPC1, SNRPA1, SNRPD1, SNRPD2, SNRPF, SNRPG, SORD, SOX15, SOX2, SPAG5, SPAST, SPC25, SPDL1, SPOCK1, SPP1, SPRR2B, SPRR3, SRD5A1, SSX2IP, STAP2, STARD5, STMP1, STON2, STRBP, STYK1, SULF1, SULF2, SUSD4, SUV39H2, SYT1, TARS1, TBC1D7, TBL1XR1, TBX1, TCF3, TDG, TDP1, TENM2, TENM4, TET1, TFAP2A, TFAP2C, TGFA, THNSL1, THOC3, TICRR, TIMELESS, TIMM8A, TIPIN, TK1, TLCD3A, TLL2, TMEM117, TMEM132A, TMEM14A, TMEM158, TMEM177, TMEM237, TMEM40, TMEM41A, TMPO, TMPRSS4, TMTC3, TNFRSF18, TNNT1, TNS4, TOMM22, TOP1MT, TOP2A, TOPBP1, TP63, TPBG, TPD52, TPD52L1, TPI1, TPX2, TRABD, TRIM29, TRIM59, TRIM7, TRIP13, TROAP, TSKU, TTC22, TTK, TTLL12, TUBB, TUBG1, TUFT1, TWF1, TXNDC17, TYMS, U2SURP, UBE2C, UBE2S, UBE2T, UBXN7, UCHL1, UCK2, UGT1A1, UGT1A10, UGT1A6, UGT1A7, UGT1A8, UGT8, UMPS, UNG, UPK1B, UQCC2, UQCC3, USP31, UTP25, VANGL2, VRK1, VSNL1, VWDE, WASF1, WDHD1, WDR12, WDR4, WDR43, WDR72, WDR75, WNT5A, XPO5, XPOT, XPR1, XXYLT1, YDJC, YEATS2, YEATS4, ZC3H8, ZIC2, ZMYND19, ZNF273, ZNF367, ZNF750, ZWILCH, ZWINT
